Source: Rummagene, which extracts columns of genes from supplementary tables. Genes are given as human symbols even where the study used another organism, and not in the table's order.

Genes (65): ACSL5 ADCY3 ADCY7 ANKRD36B ATP6V1G2 B4GALT7 CABLES2 CBR3 CD53 CDS2 CEP192 CFAP91 CITED4 CNOT1 COA6 COPS3 CORO1C CRISPLD2 CSTB CTBP1 CYB5R2 DIS3L DNAAF1 DNAJC9 DUSP16 ELAPOR1 FAM167A FASTKD3 FOXJ2 GFM1 GTPBP4 HAGH IER3 JUN LILRA2 MBP MRPL37 MXRA7 NCOA7 NME1 NME8 NMRK1 ODF2L PAPSS1 PLEKHF2 PPT1 RPL12 SDHAF3 SF3B2 SH3BP1 SLC25A13 SMCO4 SNRPF SNX25 TIGD5 TMEM120A TNFRSF1A TRIM38 UBA7 WARS1 ZFAND1 ZFP82 ZNF517 ZNHIT6 ZSCAN2
Column: pgen.1006952.s010.xlsx-reQTL-S4_Table_Genes_displaying_reQTL; pgen.1006952.s010.xlsx-reQTL-Unnamed_1
Caption: only in stimulated cells and 46 only in non-stimulated cells (Figs 2 and 3, **S4 Table**)  Genes displaying reQTL.(XLSX)  Click here for additional data file

Genes (446): ABCC5 ABHD8 ACER3 ACSF3 ADCY7 ADTRP AFG2B AHI1 AKAP7 ALDH3A2 AMFR ANGPTL4 ANKRD36B ANPEP AP5M1 APOBEC3G ARHGEF10 ARL14EP ASNSD1 ATF6 ATG16L1 ATP13A1 ATP23 ATP5MK ATP6V0E2 ATP6V1G2 AZIN1 B4GALT4 BANF1 BARD1 BIN1 BRD7 BST1 BTNL3 C11orf21 C19orf12 C1QTNF1 C3AR1 CA11 CABLES2 CALML4 CAMKK2 CARD8 CASTOR1 CBLN3 CBR3 CCDC174 CCDC24 CCDC88B CCM2 CCSER2 CCT8 CCZ1B CD151 CD84 CD9 CD96 CDA CDC16 CDC42SE2 CDK2AP1 CDS2 CEACAM21 CENATAC CENPK CENPN CEP192 CFAP410 CHKB CHPT1 CISD1 CLEC12A CLEC2B CLEC4C CLEC7A CLHC1 CMTM1 CMTM8 CMTR2 CNIH2 CNOT1 COL18A1 COPS3 COQ5 CORO1C CPSF1 CPT1B CREG1 CRIPT CRISPLD2 CRYZ CSGALNACT2 CSTB CTBP1 CTDNEP1 CTSK CTSL CTSW CYB5R2 CYTH4 CYTIP DAGLB DBNDD1 DCTN5 DDT DDTL DDX11 DDX39B DDX59 DGCR8 DGKQ DHX32 DIP2A DIS3L DNAAF11 DNAJC15 DNAJC9 DNLZ DPEP2 EAF1 EBPL EEF1AKMT3 EIF5 ELAPOR1 EMC8 ENO1 ENPP4 EPHX2 ERAP2 ERICH1 ERO1A ERV3-1 FAM167A FASTKD3 FBLN5 FBXO28 FCER1G FCGR3B FCRL3 FN3KRP FRAT2 FTSJ3 GAA GARS1 GDE1 GGACT GM2A GNAI3 GNB1L GNLY GOLGB1 GREM1 GRHPR GSDMB GSTM1 GSTM2 GSTM3 GTPBP4 H2BC5 HAGH HCAR2 HCAR3 HEATR6 HLA-A HLA-C HLA-DPB1 HLA-DQB1 HLA-DRB1 HLA-DRB5 HNRNPH1 HNRNPUL2 HPS6 IER3 IFIT5 IL16 IMMP2L IMPA1 INPP5E INTS1 IPO8 IRF4 ISCU ITGA1 KBTBD7 KCTD10 KCTD9 KDELR2 KIF20B KLRC2 KYNU LAP3 LCLAT1 LEMD3 LEP LIAT1 LIME1 LPAR2 LPCAT2 LRATD2 LRRC8C LRRK2 LSM8 LXN LYZ MALT1 MAN2C1 MAP2K5 MAP3K8 MARCHF6 MAU2 MBLAC1 MBP MC1R MEFV MFF MFN2 MGST2 MGST3 MKKS MORN3 MRFAP1L1 MRPL18 MRPL34 MRPL37 MRPL53 MRPL54 MTRR MXRA7 MYOM2 N4BP2 N4BP2L2 NAGK NAPB NAPRT NCOA7 NDST1 NDUFA12 NFXL1 NKX3-1 NME1 NME8 NPHP3 NRBF2 NSFL1C NSUN2 NT5C3A NT5C3B NTPCR NUAK1 NUDT2 NUDT7 NUP50 OCIAD2 ODF2L OSGEP PACSIN2 PAPSS1 PAQR8 PARP10 PASK PCM1 PCNX4 PCTP PEX6 PF4V1 PGGHG PIGN PIK3C2A PLA2G4C PLA2G4D PLD6 PLPBP POLR1D POLR1H POLR3E PPFIBP2 PPM1F PPP2R3C PPP2R5A PPT1 PRG2 PRKAR1A PRMT2 PRORP PSMB9 PTBP2 PTER PTGDR PTGES PTGIS PTPA PWP1 RAB3IP RAB5A RABGEF1 RAD21 RAD51C RAPGEF1 RBCK1 RBL2 RBP4 RBPMS2 RFLNB RFWD3 RFXANK RGL4 RHOB RIC8A RNASE6 RNASET2 RNF138 RNF167 RNPEP RPA1 RPL12 RPL14 RPS23 RPS26 RPS3A RPS9 RSPRY1 S100P SAMM50 SCML4 SDHAF3 SELENOT SEMA4G SERINC2 SERPINB6 SERPINE1 SERPINE2 SF1 SF3A1 SF3B2 SFXN5 SGTB SH3BP1 SH3YL1 SHLD1 SIGLEC14 SIGLEC7 SIRAL2 SKAP2 SLC25A29 SLC2A8 SLC35C1 SLC67A1 SLC7A5 SMARCE1 SMCO4 SMG7 SMOX SNX16 SNX25 SPSB2 SRP72 SRPRB ST6GALNAC2 ST6GALNAC4 ST6GALNAC6 STARD10 STAT6 STYXL1 SUMF2 SYCE1L SYNM TAF1B TAMM41 TCP11L1 TFAM TFCP2 TFIP11 THEM6 THNSL2 TIGD5 TIMM10 TIMM22 TMCC1 TMED4 TMEM107 TMEM9 TMEM9B TMX4 TNFRSF1A TNNT3 TNPO3 TOB1 TOMM7 TOP2B TPM2 TRAPPC2L TRAPPC5 TRAPPC6B TREML4 TRIM38 TRIM4 TRIM56 TRIM69 TRIP11 TRIT1 TTC32 TTC39B UBAP2L UBASH3A UNC45A USF1 USP36 UTS2 UVSSA VAMP4 VASP VCPKMT VHL VRK3 WARS1 WDR11 WDR18 WDR48 WFS1 WIPI2 XKR8 XYLT1 YBEY YEATS4 YPEL2 ZC3H3 ZFAND1 ZFP82 ZFP90 ZNF234 ZNF266 ZNF358 ZNF362 ZNF419 ZNF517 ZNF559 ZNF573 ZNF586 ZNF641 ZNF721 ZNF83 ZNF862 ZNF91 ZNHIT6 ZSCAN2 ZSWIM7
Column: pgen.1006952.s009.xlsx-NS-Ensembl_ID
Caption: Table. Relaxing the FDR to 0.05 allowed us to identify 546 genes with cis-eQTL (**S3 Table**)  Identified cis-eQTL at an FDR of 0.05.(XLSX)  Click here for additional data file

Genes (447): ABCC5 ABHD8 ACER3 ACSF3 ADCY7 ADTRP AFG2B AHI1 AKAP7 ALDH3A2 AMFR ANGPTL4 ANKRD36B ANPEP AP5M1 APOBEC3G ARHGEF10 ARL14EP ASNSD1 ATF6 ATG16L1 ATP13A1 ATP23 ATP5MK ATP6V0E2 ATP6V1G2 AZIN1 B4GALT4 BANF1 BARD1 BIN1 BRD7 BST1 BTNL3 C11orf21 C19orf12 C1QTNF1 C3AR1 CA11 CABLES2 CALML4 CAMKK2 CARD8 CASTOR1 CBLN3 CBR3 CCDC174 CCDC24 CCDC88B CCM2 CCSER2 CCT8 CCZ1B CD151 CD84 CD9 CD96 CDA CDC16 CDC42SE2 CDK2AP1 CDS2 CEACAM21 CENATAC CENPK CENPN CEP192 CFAP410 CHKB CHPT1 CISD1 CLEC12A CLEC2B CLEC4C CLEC7A CLHC1 CMTM1 CMTM8 CMTR2 CNIH2 CNOT1 COL18A1 COPS3 COQ5 CORO1C CPSF1 CPT1B CREG1 CRIPT CRISPLD2 CRYZ CSGALNACT2 CSTB CTBP1 CTDNEP1 CTSK CTSL CTSW CYB5R2 CYTH4 CYTIP DAGLB DBNDD1 DCTN5 DDT DDTL DDX11 DDX39B DDX59 DGCR8 DGKQ DHX32 DIP2A DIS3L DNAAF11 DNAJC15 DNAJC9 DNLZ DPEP2 EAF1 EBPL EEF1AKMT3 EIF5 ELAPOR1 EMC8 ENO1 ENPP4 EPHX2 ERAP2 ERICH1 ERO1A ERV3-1 FAM167A FASTKD3 FBLN5 FBXO28 FCER1G FCGR3B FCRL3 FN3KRP FRAT2 FTSJ3 GAA GDE1 GGACT GM2A GNAI3 GNB1L GNLY GOLGB1 GREM1 GRHPR GSDMB GSTM1 GSTM2 GSTM3 GTPBP4 H2BC5 HAGH HCAR2 HCAR3 HEATR6 HLA-A HLA-C HLA-DPB1 HLA-DQB1 HLA-DRB1 HLA-DRB5 HNRNPH1 HNRNPUL2 HPS6 IER3 IFIT5 IL16 IMMP2L IMPA1 INPP5E INTS1 IPO8 IRF4 ISCU ITGA1 KBTBD7 KCTD10 KCTD9 KDELR2 KIF20B KLRC2 KYNU LAP3 LCLAT1 LEMD3 LEP LIAT1 LIME1 LPAR2 LPCAT2 LRATD2 LRRC8C LRRK2 LSM8 LXN LYZ MALT1 MAN2C1 MAP2K5 MAP3K8 MARCHF6 MAU2 MBLAC1 MBP MC1R MEFV MFF MFN2 MGST2 MGST3 MKKS MORN3 MRFAP1L1 MRPL18 MRPL34 MRPL37 MRPL53 MRPL54 MTRR MXRA7 MYOM2 N4BP2 N4BP2L2 NAGK NAPB NAPRT NBL1 NCOA7 NDST1 NDUFA12 NFXL1 NKX3-1 NME1 NME8 NPEPL1 NPHP3 NRBF2 NSFL1C NSUN2 NT5C3A NT5C3B NTPCR NUAK1 NUDT2 NUDT7 NUP50 OCIAD2 ODF2L OSGEP PACSIN2 PAPSS1 PAQR8 PARP10 PASK PCM1 PCNX4 PCTP PEX6 PF4V1 PGGHG PIGN PIK3C2A PLA2G4C PLA2G4D PLD6 PLPBP POLR1D POLR1H POLR3E PPFIBP2 PPM1F PPP2R3C PPP2R5A PPT1 PRG2 PRKAR1A PRMT2 PRORP PSMB9 PTBP2 PTER PTGDR PTGES PTGIS PTPA PWP1 RAB3IP RAB5A RABGEF1 RAD21 RAD51C RAPGEF1 RBCK1 RBL2 RBP4 RBPMS2 RFLNB RFWD3 RFXANK RGL4 RHOB RIC8A RNASE6 RNASET2 RNF138 RNF167 RNPEP RPA1 RPL12 RPL14 RPS23 RPS26 RPS3A RPS9 RSPRY1 S100P SAMM50 SCML4 SDHAF3 SELENOT SEMA4G SERINC2 SERPINB6 SERPINE1 SERPINE2 SF1 SF3A1 SF3B2 SFXN5 SGTB SH3BP1 SH3YL1 SHLD1 SIGLEC14 SIGLEC7 SIRAL2 SKAP2 SLC25A29 SLC2A8 SLC35C1 SLC67A1 SLC7A5 SMARCE1 SMCO4 SMG7 SMOX SNX16 SNX25 SPSB2 SRP72 SRPRB ST6GALNAC2 ST6GALNAC4 ST6GALNAC6 STARD10 STAT6 STYXL1 SUMF2 SYCE1L SYNM TAF1B TAMM41 TCP11L1 TFAM TFCP2 TFIP11 THEM6 THNSL2 TIGD5 TIMM10 TIMM22 TMCC1 TMED4 TMEM107 TMEM9 TMEM9B TMX4 TNFRSF1A TNNT3 TNPO3 TOB1 TOMM7 TOP2B TPM2 TRAPPC2L TRAPPC5 TRAPPC6B TREML4 TRIM38 TRIM4 TRIM56 TRIM69 TRIP11 TRIT1 TTC32 TTC39B UBAP2L UBASH3A UNC45A USF1 USP36 UTS2 UVSSA VAMP4 VASP VCPKMT VHL VRK3 WARS1 WDR11 WDR18 WDR48 WFS1 WIPI2 XKR8 XYLT1 YBEY YEATS4 YPEL2 ZC3H3 ZFAND1 ZFP82 ZFP90 ZNF234 ZNF266 ZNF358 ZNF362 ZNF419 ZNF517 ZNF559 ZNF573 ZNF586 ZNF641 ZNF721 ZNF83 ZNF862 ZNF91 ZNHIT6 ZSCAN2 ZSWIM7
Column: pgen.1006952.s009.xlsx-NS-HUGO_ID
Caption: Table. Relaxing the FDR to 0.05 allowed us to identify 546 genes with cis-eQTL (**S3 Table**)  Identified cis-eQTL at an FDR of 0.05.(XLSX)  Click here for additional data file

Genes (265): AAGAB ACSF3 ACSL5 ADCY3 AFG2B AIM2 AMFR ANPEP ARHGEF10 ARPC1B ASNSD1 ATF6 ATP13A1 ATP23 ATP5MK ATP9A AZIN1 B4GALT7 BCAS4 BRD7 BTNL3 C3AR1 CA11 CAMKK2 CARD8 CASTOR1 CBLN3 CCDC174 CCM2 CCT3 CCT8 CCZ1B CD151 CD300C CD47 CD53 CDA CDC16 CDC42SE2 CENPK CEP20 CERK CFAP263 CFAP410 CFAP91 CHKB CHPT1 CIAO2A CISD1 CITED4 CLEC2B CLEC7A CLHC1 CMC2 CNN2 COA6 COL18A1 COQ5 CPSF1 CSGALNACT2 CTSC CTSW DBNDD1 DCTN5 DDT DDTL DENND11 DGCR8 DGKQ DHX32 DHX34 DNAAF1 DNAAF11 DNLZ DPEP2 DTX2 DUSP16 DUSP18 EAF1 EBPL EIF2B2 ERAP1 ERAP2 ERICH1 ERV3-1 FBXO28 FCER1G FCRL3 FN3KRP FOXJ2 GFM1 GGACT GIMAP5 GNAI3 GNB1L GOLGB1 GSTM2 GUCD1 H2BC5 HEATR6 HLA-C HLA-DPA1 HLA-DQB1 HLA-DRB1 HLA-DRB5 HNRNPUL2 HSDL1 IDO2 IKZF1 IMPA1 INPP5E IPO8 IRF2BPL ISCU JAM3 JUN KCTD10 KDM5B KRT72 KYNU LAP3 LEMD3 LIAT1 LILRA2 LMBR1 LMNB1 LPCAT2 LRATD2 LXN LYZ MAN2C1 MARCHF6 MARCO MCM3AP MED11 MEFV METTL6 MFF MFN2 MGMT MGST2 MICB MKNK1 MR1 MRPL18 MRPL21 MRPL42 MS4A14 MS4A7 MTRR MYOM2 N4BP1 N4BP2L2 NAPRT NDUFA12 NFXL1 NIPAL4 NMRK1 NOP10 NRBF2 NSFL1C NSUN2 NT5C3B NUDT2 NUP50 OSTF1 PACSIN2 PARP11 PASK PCM1 PCTP PFKP PGGHG PIGG PIK3C2A PISD PLA2G4C PLEKHF2 POFUT2 POLR1D PRKAR1A PTER RABGEF1 RAD51C RBPMS2 RFXANK RGL4 RNF138 RNF167 RNPEP RPL14 RPL39L RPS26 RPS9 RRAS2 RSPRY1 S100P SAMM50 SCAPER SELENOT SF1 SFT2D1 SGTB SIDT2 SIGLEC14 SIRAL2 SIRPB1 SKAP2 SLC25A13 SLC25A29 SLC41A3 SLC43A2 SLC67A1 SMG7 SNRPF SPP1 SPSB2 ST6GALNAC6 STARD10 STAT6 TCP11L1 TES TFAM TFIP11 TGM3 THNSL2 TIMM10 TIMM22 TMCC1 TMED4 TMEM107 TMEM120A TMEM9 TMEM9B TOMM7 TPM2 TRAPPC6B TREML4 TRIT1 TTC39B TUFM UBA7 UFSP2 USF1 USP36 UTS2 VAMP4 VASP VHL VLDLR VNN1 VPS33B VRK3 WDFY1 WDR11 WDR18 WDR48 WRAP73 ZFAND2A ZFP90 ZNF266 ZNF641 ZNF83 ZP3 ZSWIM7
Column: pgen.1006952.s009.xlsx-ST-Ensembl_ID
Caption: Table. Relaxing the FDR to 0.05 allowed us to identify 546 genes with cis-eQTL (**S3 Table**)  Identified cis-eQTL at an FDR of 0.05.(XLSX)  Click here for additional data file

Genes (266): AAGAB ACSF3 ACSL5 ADCY3 AFG2B AIM2 AMFR ANPEP ARHGEF10 ARPC1B ASNSD1 ATF6 ATP13A1 ATP23 ATP5MK ATP9A AZIN1 B4GALT7 BCAS4 BRD7 BTNL3 C3AR1 CA11 CAMKK2 CARD8 CASTOR1 CBLN3 CCDC174 CCM2 CCT3 CCT8 CCZ1B CD151 CD300C CD47 CD53 CDA CDC16 CDC42SE2 CENPK CEP20 CERK CFAP263 CFAP410 CFAP91 CHKB CHPT1 CIAO2A CISD1 CITED4 CLEC2B CLEC7A CLHC1 CMC2 CNN2 COA6 COL18A1 COQ5 CPSF1 CSGALNACT2 CTSC CTSW DBNDD1 DCTN5 DDT DDTL DENND11 DGCR8 DGKQ DHX32 DHX34 DNAAF1 DNAAF11 DNLZ DPEP2 DTX2 DUSP16 DUSP18 EAF1 EBPL EIF2B2 ERAP1 ERAP2 ERICH1 ERV3-1 FBXO28 FCER1G FCRL3 FN3KRP FOXJ2 GFM1 GGACT GIMAP5 GNAI3 GNB1L GOLGB1 GSTM2 GUCD1 H2BC5 HEATR6 HLA-C HLA-DPA1 HLA-DQB1 HLA-DRB1 HLA-DRB5 HNRNPUL2 HSDL1 IDO2 IKZF1 IMPA1 INPP5E IPO8 IRF2BPL ISCU JAM3 JUN KCTD10 KDM5B KRT72 KYNU LAP3 LEMD3 LIAT1 LILRA2 LMBR1 LMNB1 LPCAT2 LRATD2 LXN LYZ MAN2C1 MARCHF6 MARCO MCM3AP MED11 MEFV METTL6 MFF MFN2 MGMT MGST2 MICB MKNK1 MR1 MRPL18 MRPL21 MRPL42 MS4A14 MS4A7 MTRR MYOM2 N4BP1 N4BP2L2 NAPRT NDUFA12 NFXL1 NIPAL4 NMRK1 NOP10 NPEPL1 NRBF2 NSFL1C NSUN2 NT5C3B NUDT2 NUP50 OSTF1 PACSIN2 PARP11 PASK PCM1 PCTP PFKP PGGHG PIGG PIK3C2A PISD PLA2G4C PLEKHF2 POFUT2 POLR1D PRKAR1A PTER RABGEF1 RAD51C RBPMS2 RFXANK RGL4 RNF138 RNF167 RNPEP RPL14 RPL39L RPS26 RPS9 RRAS2 RSPRY1 S100P SAMM50 SCAPER SELENOT SF1 SFT2D1 SGTB SIDT2 SIGLEC14 SIRAL2 SIRPB1 SKAP2 SLC25A13 SLC25A29 SLC41A3 SLC43A2 SLC67A1 SMG7 SNRPF SPP1 SPSB2 ST6GALNAC6 STARD10 STAT6 TCP11L1 TES TFAM TFIP11 TGM3 THNSL2 TIMM10 TIMM22 TMCC1 TMED4 TMEM107 TMEM120A TMEM9 TMEM9B TOMM7 TPM2 TRAPPC6B TREML4 TRIT1 TTC39B TUFM UBA7 UFSP2 USF1 USP36 UTS2 VAMP4 VASP VHL VLDLR VNN1 VPS33B VRK3 WDFY1 WDR11 WDR18 WDR48 WRAP73 ZFAND2A ZFP90 ZNF266 ZNF641 ZNF83 ZP3 ZSWIM7
Column: pgen.1006952.s009.xlsx-ST-HUGO_ID
Caption: Table. Relaxing the FDR to 0.05 allowed us to identify 546 genes with cis-eQTL (**S3 Table**)  Identified cis-eQTL at an FDR of 0.05.(XLSX)  Click here for additional data file

Genes (35): AFG2B ATP23 AZIN1 CABLES2 CDC16 CDK2AP1 CENPK CEP192 CMTM1 CORO1C DUSP16 GFM1 HNRNPUL2 IRF4 KYNU MARCHF6 MRPL18 NUDT2 ODF2L PASK PCTP PEX6 PIK3C2A PLA2G4C POLR3E RPS26 SF1 SKAP2 TMX4 TNPO3 TUFM UBA7 UTS2 VHL WDR48
Column: pgen.1006952.s013.xlsx-Feuil1-S7_Table_cis-eQTL_targeted_by_recent_positive_selection; pgen.1006952.s013.xlsx-Feuil1-Unnamed_1
Caption: the DUSP16, CABLES2, ODF2L, UBA7, GFM1, CORO1C, CEP192 genes targeted by recent positive selection (**S7 Table**)  cis-eQTL targeted by recent positive selection.(XLSX)  Click here for additional data file

Genes (87): ATF3 BATF BCL11A BCLAF1 BHLHE40 BRCA1 CCNT2 CEBPB CHD2 CTBP2 CTCF CTCFL E2F1 E2F4 E2F6 EBF1 EGR1 ELF1 ELK4 ETS1 FOSL1 FOSL2 FOXA1 FOXA2 GATA1 GATA2 GATA3 GTF2F1 GTF3C2 HDAC2 HEY1 HMGN3 HNF4A HNF4G IRF1 IRF3 IRF4 JUNB JUND MAFF MAFK MAX MEF2A MEF2C MXI1 NANOG NELFE NFYA NFYB NR2C2 NRF1 PBX3 POLR3A POU2F2 PPARGC1A RAD21 REST RFX5 RXRA SETDB1 SIX5 SMARCB1 SMARCC1 SMC3 SP1 SP2 SREBF1 SRF STAT1 STAT2 STAT3 TAF1 TAF7 TAL1 TBP TCF12 TCF4 THAP1 USF1 USF2 WRNIP1 YY1 ZBTB33 ZBTB7A ZEB1 ZNF143 ZNF263
Column: pgen.1006952.s011.xlsx-Feuil1-S5_Table_Enrichment_analysis_of_reQTL_located_in_binding_sites_of_transcription_factors
Caption: systemic lupus erythematosus, inflammatory bowel disease and multiple sclerosis (CFOS, ELF1, ETS1 and NFKB; **S5 Table**)  Enrichment analysis of reQTL located in binding sites of transcription factors.(XLSX)  Click here for additional data file

Genes (113): ARID3A BRCA1 CDX2 CEBPA CEBPB CREB1 CTCF DUX4 E2F1 E2F3 E2F4 E2F6 EBF1 EGR1 EGR2 EHF ELF1 ELF5 ELK1 ELK4 ESR1 ESR2 ESRRA FEV FLI1 FOS FOSL1 FOSL2 FOXA1 FOXC1 FOXD1 FOXF2 FOXH1 FOXI1 FOXL1 FOXO3 FOXP1 FOXP2 GABPA GATA2 GATA3 HINFP HLF HNF1A HNF1B HNF4A HNF4G HOXA5 HSF1 INSM1 IRF1 JUN JUNB JUND KLF5 MAFF MAFK MAX MEF2A MEF2C NFATC2 NFIC NFIL3 NFKB1 NFYA NFYB NHLH1 NKX3-1 NR2C2 NR2F1 NR3C1 NR4A2 NRF1 PAX5 PBX1 PLAG1 POU2F2 PPARG PRDM1 REL RELA REST RFX2 RFX5 RUNX1 RUNX2 SOX10 SOX9 SP1 SP2 SPIB SREBF1 SREBF2 SRF SRY STAT1 STAT3 TBP TBXT TCF7L2 TEAD1 TFAP2A TFAP2C THAP1 TP53 TP63 USF1 USF2 YY1 ZBTB33 ZEB1 ZNF263 ZNF354C
Column: pgen.1006952.s012.xlsx-Enrichment_analysis-TF_Name
Caption: for which binding sites altered by a reQTL were significantly enriched above genome-wide expectation (**S6 Table**)  Enrichment analysis of reQTL disrupting transcription factor binding sites.(XLSX)  Click here for additional data file

Genes (314): AAGAB ABCC5 ACSF3 ACSL5 ADCY3 ADCY7 ADTRP AFG2B AHI1 AIM2 AMFR ANKRD36B ANPEP ARHGEF10 ARL14EP ASNSD1 ATF6 ATP13A1 ATP23 ATP5MK ATP6V1G2 AZIN1 B4GALT7 BIN1 BTNL3 C3AR1 CABLES2 CAMKK2 CARD8 CASTOR1 CBLN3 CBR3 CCDC174 CCDC24 CCM2 CCT8 CCZ1B CD151 CD300C CD53 CDA CDC16 CDC42SE2 CDK2AP1 CDS2 CENPK CENPN CEP192 CFAP410 CFAP91 CHKB CHPT1 CISD1 CITED4 CLEC12A CLEC2B CLEC4C CLEC7A CLHC1 CMC2 CMTM1 CMTM8 CNN2 CNOT1 COA6 COPS3 COQ5 CORO1C CPSF1 CPT1B CRIPT CRISPLD2 CRYZ CSGALNACT2 CSTB CTBP1 CTSK CTSW CYB5R2 CYTIP DAGLB DBNDD1 DCTN5 DDT DDTL DDX11 DDX59 DGCR8 DGKQ DHX32 DIS3L DNAAF1 DNAAF11 DNAJC9 DNLZ DUSP16 EAF1 ELAPOR1 EMC8 ERAP2 ERICH1 ERV3-1 FAM167A FASTKD3 FBLN5 FBXO28 FCER1G FCRL3 FN3KRP FOXJ2 GDE1 GFM1 GGACT GIMAP5 GM2A GNAI3 GNB1L GOLGB1 GRHPR GSDMB GSTM1 GSTM2 GTPBP4 H2BC5 HAGH HCAR3 HEATR6 HLA-C HLA-DQB1 HLA-DRB1 HLA-DRB5 HNRNPH1 HNRNPUL2 HSDL1 IER3 IMPA1 INPP5E IPO8 IRF4 ITGA1 JAM3 JUN KCTD10 KDELR2 KRT72 KYNU LCLAT1 LEMD3 LIAT1 LILRA2 LIME1 LPAR2 LPCAT2 LRATD2 LXN LYZ MAN2C1 MARCHF6 MAU2 MBP MEFV MFF MGST2 MGST3 MKNK1 MRPL18 MRPL21 MRPL37 MRPL53 MTRR MXRA7 MYOM2 N4BP1 N4BP2L2 NAPRT NCOA7 NDST1 NDUFA12 NFXL1 NKX3-1 NME1 NME8 NMRK1 NPHP3 NRBF2 NSFL1C NSUN2 NT5C3B NTPCR NUDT2 NUP50 ODF2L PAPSS1 PASK PCM1 PCTP PEX6 PF4V1 PGGHG PIGN PIK3C2A PLA2G4C PLD6 PLEKHF2 POLR1D POLR3E PPM1F PPT1 PRKAR1A PRMT2 PTER PTGDR PTGES RABGEF1 RAD51C RBCK1 RBPMS2 RFWD3 RFXANK RGL4 RNASE6 RNF138 RNF167 RNPEP RPL12 RPL14 RPL39L RPS23 RPS26 RPS9 RSPRY1 S100P SDHAF3 SELENOT SF1 SF3B2 SFT2D1 SGTB SH3BP1 SHLD1 SIDT2 SIGLEC14 SIRAL2 SKAP2 SLC25A13 SLC25A29 SLC41A3 SLC67A1 SMCO4 SMG7 SNRPF SNX25 SPSB2 ST6GALNAC6 STARD10 STAT6 TAMM41 TCP11L1 TES TFAM TFCP2 THNSL2 TIGD5 TIMM10 TIMM22 TMCC1 TMEM107 TMEM120A TMEM9 TMEM9B TMX4 TNFRSF1A TNNT3 TNPO3 TOMM7 TPM2 TRAPPC6B TREML4 TRIM38 TTC32 TUFM UBA7 UBASH3A UFSP2 USP36 UTS2 VAMP4 VASP VHL VNN1 WARS1 WDFY1 WDR11 WDR18 WDR48 WFS1 WIPI2 XKR8 ZFAND1 ZFP82 ZFP90 ZNF234 ZNF266 ZNF419 ZNF517 ZNF559 ZNF641 ZNF721 ZNF83 ZNF91 ZNHIT6 ZP3 ZSCAN2 ZSWIM7
Column: pgen.1006952.s008.xlsx-Feuil1-S2_Table_Details_of_each_identified_cis-eQTL
Caption: at an FDR of 0.01 in either stimulated or non-stimulated samples (S1 Fig and **S2 Table**)  Details of each identified cis-eQTL.(XLSX)  Click here for additional data file

Genes (300): ABCC5 ACSF3 ACSL5 ADCY3 ADCY7 ADTRP AFG2B AHI1 AIM2 AMFR ANKRD36B ANPEP ARHGEF10 ARL14EP ASNSD1 ATF6 ATP13A1 ATP23 ATP5MK ATP6V1G2 B4GALT7 BIN1 BTNL3 C3AR1 CABLES2 CAMKK2 CARD8 CASTOR1 CBLN3 CBR3 CCDC174 CCDC24 CCM2 CCT8 CCZ1B CD151 CD300C CD53 CDA CDC16 CDC42SE2 CDK2AP1 CDS2 CENPK CENPN CEP192 CFAP410 CFAP91 CHKB CHPT1 CISD1 CITED4 CLEC12A CLEC2B CLEC4C CLHC1 CMC2 CMTM1 CMTM8 CNN2 CNOT1 COA6 COPS3 COQ5 CORO1C CPSF1 CPT1B CRIPT CRISPLD2 CRYZ CSGALNACT2 CSTB CTBP1 CTSK CTSW CYB5R2 CYTIP DAGLB DBNDD1 DCTN5 DDT DDTL DDX59 DGCR8 DGKQ DHX32 DIS3L DNAAF1 DNAAF11 DNAJC9 DNLZ DUSP16 EAF1 ELAPOR1 EMC8 ERAP2 ERICH1 ERV3-1 FAM167A FASTKD3 FBLN5 FBXO28 FCER1G FCRL3 FN3KRP FOXJ2 GDE1 GFM1 GGACT GIMAP5 GM2A GNAI3 GNB1L GOLGB1 GRHPR GSDMB GSTM1 GSTM2 GTPBP4 H2BC5 HAGH HCAR3 HEATR6 HLA-C HLA-DQB1 HLA-DRB5 HNRNPH1 HSDL1 IER3 IMPA1 INPP5E IRF4 ITGA1 JAM3 JUN KCTD10 KDELR2 KRT72 KYNU LCLAT1 LIAT1 LILRA2 LIME1 LPAR2 LPCAT2 LRATD2 LXN LYZ MAN2C1 MARCHF6 MAU2 MBP MEFV MGST2 MGST3 MKNK1 MRPL18 MRPL21 MRPL37 MRPL53 MTRR MXRA7 MYOM2 N4BP1 N4BP2L2 NAPRT NCOA7 NDST1 NDUFA12 NFXL1 NKX3-1 NME1 NME8 NMRK1 NPEPL1 NPHP3 NSFL1C NSUN2 NT5C3B NTPCR NUDT2 NUP50 ODF2L PAPSS1 PASK PCM1 PCTP PEX6 PF4V1 PGGHG PIGN PIK3C2A PLA2G4C PLD6 PLEKHF2 POLR1D PPM1F PPT1 PRKAR1A PRMT2 PTER PTGDR PTGES RABGEF1 RAD51C RBCK1 RBPMS2 RFWD3 RFXANK RGL4 RNASE6 RNF138 RNF167 RNPEP RPL12 RPL39L RPS23 RPS26 RPS9 RSPRY1 S100P SDHAF3 SELENOT SF1 SF3B2 SFT2D1 SGTB SH3BP1 SHLD1 SIDT2 SIGLEC14 SIRAL2 SKAP2 SLC25A13 SLC25A29 SLC41A3 SLC67A1 SMCO4 SMG7 SNRPF SNX25 SPSB2 ST6GALNAC6 STARD10 STAT6 TAMM41 TCP11L1 TES TFAM TFCP2 THNSL2 TIGD5 TIMM10 TIMM22 TMCC1 TMEM120A TMEM9 TMEM9B TMX4 TNFRSF1A TNNT3 TNPO3 TOMM7 TPM2 TRAPPC6B TREML4 TRIM38 TTC32 TUFM UBA7 UBASH3A UFSP2 USP36 UTS2 VAMP4 VASP VNN1 WARS1 WDFY1 WDR18 WDR48 WFS1 WIPI2 XKR8 ZFAND1 ZFP82 ZFP90 ZNF234 ZNF266 ZNF419 ZNF517 ZNF559 ZNF641 ZNF721 ZNF83 ZNF91 ZNHIT6 ZP3 ZSCAN2 ZSWIM7
Column: pgen.1006952.s008.xlsx-Feuil1-Unnamed_1
Caption: at an FDR of 0.01 in either stimulated or non-stimulated samples (S1 Fig and **S2 Table**)  Details of each identified cis-eQTL.(XLSX)  Click here for additional data file

Paper: PMC5565194
